Paper: PMC7430827
Source: Rummagene, which extracts columns of genes from supplementary tables. Genes are given as human symbols even where the study used another organism, and not in the table's order.

Column: 12864_2020_6933_MOESM6_ESM.xlsx-Sheet1-Additional_file_6_Table_S6_A_list_of_103_genes_containing_only_non-synonymous_SNPs_of_KD
Caption: duck breeds (see Methods). A total of 103 KD-specific genes were found (Additional file **6**)  Additional file 6: Table S6. A list of 103 genes containing only non-synonymous SNPs of KD
Genes (89): ADSS2 ARFRP1 BCL2L1 CAMK1 CD36 CHORDC1 CITED2 CKB CYRIB EFNA2 EMP2 FAM20C FCF1 FERD3L FKBP1A FMC1 FOXI3 FUT8 FZR1 GALNT1 GJD2 GLS GRIK2 HELT HEY2 HOXA4 HRH2 HS6ST3 HSP90AA1 ITPKA KATNA1 KCNB1 KLHL3 LMAN2 MAP2K1 MEX3A MPLKIP NAB2 NDUFB1 NDUFS8 NEUROD1 NFKBIA NLK NOTUM NPM3 NUDT16L1 OLFML3 OTX2 PARN PDCD6 PLG PMEPA1 PMM2 PNO1 PPID PPP1CB PRADC1 PTPN9 PYCR1 RDH10 RNF182 RPA2 RPL23 RPL34 RPL38 RPS10 RPS26 RPS3 RPSA RRS1 RXRA SELENOF SEPHS1 SF3A1 SLC35C1 SMARCA5 SRD5A2 STK25 THRB TIMP3 TLE5 TMEM14A TMEM244 TTC9 UBE2Z USH1G VAV2 VTI1B WDFY2

Column: 12864_2020_6933_MOESM4_ESM.xlsx-Sheet1-Additional_file_4_Table_S4_A_list_of_3_062_genes_containing_locus_where_only_KD_had_non-synonymous_SNPs_compared_to_other_duck_breeds
Caption: not observed at the same position in other duck breeds (see Methods; Additional file **4**)  Additional file 4: Table S4. A list of 3062 genes containing locus where only KD had non-synonymous SNPs compared to other duck breeds
Genes (2390): A2M AAAS AATF ABCA12 ABCA13 ABCA4 ABCA7 ABCB1 ABCB11 ABCB7 ABCD3 ABCF3 ABHD11 ABHD15 ABHD8 ABI1 ABITRAM ABRACL ACACA ACBD4 ACBD6 ACKR5 ACMSD ACOT11 ACOX3 ACSBG1 ACSF3 ACSL4 ACSS3 ACTR6 ACVR1 ADAM23 ADAMTS14 ADAMTS2 ADAMTS20 ADAMTS7 ADAMTS8 ADAMTSL5 ADAP2 ADAR ADCK2 ADCY1 ADCY2 ADCY3 ADCY9 ADGB ADGRA2 ADGRG4 ADGRG7 ADIPOR2 ADRA2A ADSS2 AFAP1L2 AFG2B AFTPH AGBL3 AGBL5 AGL AGPS AGRN AGXT AHCTF1 AHCY AHI1 AIFM2 AJAP1 AJM1 AKAP7 AKAP9 AKR1D1 ALAD ALDH4A1 ALG11 ALG13 ALG3 ALG5 ALG8 ALG9 ALKBH4 ALMS1 ALPK3 ALPL ALS2 ALX3 AMDHD1 AMER1 AMER3 AMIGO1 AMIGO2 AMZ1 ANAPC1 ANGEL1 ANGEL2 ANGPT4 ANGPTL1 ANGPTL4 ANGPTL5 ANK1 ANK2 ANK3 ANKDD1A ANKFN1 ANKRD11 ANKRD12 ANKRD13B ANKRD16 ANKRD49 ANKRD60 ANKRD61 ANKS1B ANKS3 ANO4 ANO6 ANO8 ANTKMT ANTXRL ANXA13 ANXA7 AOC2 AP4E1 AP5M1 APAF1 APBA3 APC2 APLP2 APOB AQP11 AQP8 AQR ARAP2 ARFRP1 ARHGAP11A ARHGAP19 ARHGAP23 ARHGAP29 ARHGAP32 ARHGAP39 ARHGAP45 ARHGAP6 ARHGAP9 ARHGEF10L ARHGEF16 ARHGEF17 ARHGEF18 ARHGEF4 ARHGEF5 ARHGEF9 ARID2 ARL6IP4 ARMC1 ARMC12 ARMH1 ARPC1B ARPC2 ARPC5L ARRB1 ART4 AS3MT ASAP2 ASB15 ASB18 ASCC3 ASMT ASMTL ASS1 ASTN2 ASXL1 ASXL2 ASZ1 ATAD2 ATAD2B ATAD5 ATF6 ATF7 ATF7IP ATL2 ATM ATN1 ATOSA ATP10D ATP11B ATP11C ATP12A ATP13A1 ATP13A2 ATP2A3 ATP5F1B ATP5MK ATP5PD ATP6AP1 ATP7B ATRN ATRNL1 ATXN7L2 AVEN B3GALT6 B3GNT4 B3GNT9 B4GALNT4 BABAM1 BACH2 BAG4 BANK1 BBS10 BBS12 BBS7 BCAN BCAR1 BCL2L1 BCLAF3 BCOR BCORL1 BCR BEST3 BEST4 BHLHA9 BHLHE41 BIN2 BLK BLMH BLTP2 BLTP3A BLTP3B BMP1 BMP2 BMP5 BMS1 BMX BOC BOP1 BPHL BPI BPIFB2 BPIFB6 BPTF BRAT1 BRCA1 BRCA2 BRD4 BRD7 BRF2 BRINP1 BRPF3 BSN BTBD18 BTBD19 BTBD7 BTBD8 BTD BTRC BUB1 BZW1 C1D C1QA C1QC C1QL3 C1QTNF5 C2CD3 C2CD4C CA10 CA12 CABCOCO1 CABLES2 CACNA1G CACNA1H CACNA1I CACNA1S CACTIN CADM1 CADPS CALB2 CALHM3 CALR3 CAMK1 CAMKMT CAMSAP1 CAPN11 CAPZA2 CARD19 CARD9 CARMIL2 CARTPT CASK CASKIN1 CASKIN2 CATIP CAVIN4 CBARP CBFA2T3 CBLN2 CCDC13 CCDC149 CCDC158 CCDC174 CCDC177 CCDC18 CCDC187 CCDC198 CCDC27 CCDC32 CCDC33 CCDC39 CCDC47 CCDC69 CCDC71 CCDC73 CCDC77 CCDC78 CCDC81 CCDC83 CCDC85A CCDC88A CCDC88C CCDC92B CCN2 CCND3 CCNE2 CCNT1 CCP110 CCPG1 CCR10 CCSER1 CCT4 CD109 CD164L2 CD2 CD276 CD320 CD36 CD40 CD47 CD5 CD6 CD74 CD80 CD93 CDAN1 CDC50A CDCA3 CDCA4 CDCA7L CDCP1 CDH17 CDH22 CDH23 CDH3 CDH5 CDH8 CDHR1 CDHR2 CDHR3 CDK3 CDK5RAP1 CDK5RAP2 CDKL2 CDR2 CELSR1 CEMIP CENATAC CENPC CEP126 CEP135 CEP152 CEP164 CEP170B CEP192 CEP295 CEP350 CEP68 CEP76 CEP83 CEP85 CEP85L CERCAM CFAP100 CFAP184 CFAP206 CFAP221 CFAP251 CFAP300 CFAP36 CFAP44 CFAP54 CFAP61 CFAP70 CFAP73 CFAP91 CFDP1 CFI CGN CHAF1A CHD1L CHD2 CHD6 CHD9 CHEK1 CHGB CHORDC1 CHPT1 CHRNA1 CHRNA2 CHRNA5 CHRNG CHST1 CHST14 CHST2 CHTF18 CIDEC CILP2 CIMAP2 CIMIP2A CITED2 CKB CLDN18 CLGN CLHC1 CLK3 CLMN CLRN3 CLTC CLUH CLXN CMC1 CMTR2 CNBP CNGA1 CNGA4 CNGB1 CNKSR1 CNKSR2 CNNM2 CNOT11 CNPPD1 CNTN2 CNTN5 CNTNAP1 CNTNAP2 CNTRL COASY COBLL1 COG5 COIL COL11A1 COL12A1 COL17A1 COL18A1 COL20A1 COL21A1 COL26A1 COL27A1 COL28A1 COL4A2 COL5A1 COL5A2 COL6A6 COL7A1 COL9A2 COL9A3 COMTD1 COPG1 COQ2 COQ7 COQ9 CORO6 CPAMD8 CPB2 CPEB2 CPNE5 CPS1 CPSF2 CPXM2 CRACR2B CRAT CRB1 CRB2 CREB3L1 CREB3L2 CRELD2 CROCC CRY2 CRYBG1 CRYBG2 CRYM CSF1 CSMD2 CSMD3 CSPG4 CSPG5 CSRNP1 CTBP2 CTBS CTPS2 CTU2 CUBN CUL3 CUL4A CUTC CWF19L2 CXXC4 CYRIB DACH1 DACT2 DAGLB DAPK3 DAZL DBF4B DBH DBN1 DCAF17 DCAF4 DCHS1 DCLRE1A DCP1A DCPS DCTN1 DCTN2 DCTN4 DCUN1D2 DCUN1D4 DCXR DDB2 DDHD1 DDIT3 DDX28 DDX42 DDX43 DDX47 DDX51 DECR2 DEGS2 DENND11 DENND2C DENND3 DEPDC1 DFFB DGKZ DHCR7 DHRS7B DHRSX DHTKD1 DHX32 DIDO1 DIPK1C DIPK2A DIRAS3 DIS3L2 DLGAP1 DLGAP5 DLK2 DMBT1 DMC1 DMD DMXL2 DNAAF19 DNAAF2 DNAAF4 DNAAF5 DNAH10 DNAH12 DNAH14 DNAH3 DNAH7 DNAH9 DNAI4 DNAI7 DNAJA3 DNAJB13 DNAJC27 DNAJC28 DNASE1L3 DNM1 DNTTIP2 DOCK11 DOHH DPEP1 DPM2 DPYSL3 DRC1 DRC11 DRC4 DSCAM DSN1 DTNA DTWD1 DTX1 DTX4 DUSP12 DUSP28 DUSP5 DYNC1LI1 DYNC2I1 DYNC2I2 DYNLT4 DYSF DZIP1 E2F1 E2F3 E2F6 E2F7 E4F1 EAF2 ECD ECEL1 ECM1 ECSCR EDAR EEA1 EEF1A1 EEF1A2 EEF2 EFCAB3 EFHB EFHC2 EFL1 EFNA2 EFR3B EGFL6 EGLN1 EGR4 EHMT1 EIF2AK1 EIF3B EIF4G2 ELAPOR1 ELF2 ELFN1 ELFN2 ELMO3 ELMOD3 ELN ELP2 EMC1 EMC6 EMC7 EMCN EME1 EMP2 ENDOG ENO1 ENPEP ENPP1 ENTPD3 ENTPD7 EOMES EP300 EPB41 EPB41L2 EPB41L3 EPHA2 EPHA8 EPHX2 EPN3 EPS8L3 ERAL1 ERC1 ERCC6 ERI2 ERICH3 ERMARD ERN1 ERN2 ERP27 ESCO1 ESF1 ESPN ESPNL ETAA1 ETFA ETV1 EVC EVC2 EVI5 EVI5L EVPL EXOC2 EXOC8 EXOSC10 F3 FA2H FADD FAM120B FAM124A FAM149B1 FAM161A FAM161B FAM171A1 FAM171A2 FAM181A FAM193A FAM193B FAM20C FAM219B FAM222B FAM227B FAM228B FAM234A FAM241A FAN1 FANCB FANCD2 FANCE FANCF FAP FASTKD2 FASTKD4 FAT2 FAT3 FAT4 FATE1 FBF1 FBH1 FBLN7 FBXL12 FBXL13 FBXL7 FBXO41 FBXO43 FBXW8 FCF1 FCHSD1 FCSK FER1L5 FERD3L FGA FGD5 FGF22 FGFR2 FGFR4 FHDC1 FHIP1A FHIP1B FIBCD1 FIBIN FIGNL2 FILIP1L FITM2 FKBP1A FKBP1B FKBP3 FKBP5 FKBP8 FLII FLNB FLVCR2 FMC1 FMN1 FMN2 FN1 FNDC1 FNDC3A FOS FOXA2 FOXI3 FOXK2 FOXL1 FOXN3 FOXRED1 FOXRED2 FOXS1 FPGT FRAS1 FREM2 FRMD5 FRRS1 FRS3 FRY FSTL3 FSTL4 FSTL5 FTO FURIN FUT4 FUT8 FXYD2 FXYD6 FZD1 FZD3 FZR1 GAB2 GABPB2 GABRA6 GABRB1 GAL3ST1 GALNS GALNT1 GALNT11 GALNT5 GALNTL6 GALR2 GANC GAREM2 GARIN2 GART GAS2L1 GAS2L2 GAS2L3 GASK1A GATA5 GATB GBE1 GC GCM1 GCN1 GCNT2 GDAP2 GDF6 GDPGP1 GEMIN4 GEMIN5 GEMIN6 GEMIN8 GEN1 GFAP GFRAL GGNBP2 GHDC GIPC3 GIT1 GJA10 GJB1 GJD2 GJE1 GLB1L GLB1L2 GLG1 GLI2 GLRA3 GLS GLYCTK GM2A GMEB2 GMIP GNB1L GNL2 GNL3 GORASP1 GP1BA GPATCH4 GPATCH8 GPBP1L1 GPC1 GPC5 GPHB5 GPHN GPR149 GPR15 GPR153 GPR157 GPR162 GPR61 GPR75 GPRIN3 GRB7 GREB1 GRIA2 GRIFIN GRIK2 GRIK3 GRIN2C GRIN3B GRIP1 GRM2 GRM4 GRM7 GSDMA GSDME GSE1 GSG1 GSK3B GSTCD GTF2I GTPBP3 GTPBP6 GTPBP8 GTSE1 GUF1 GVQW3 GXYLT1 GZF1 H6PD HADHA HADHB HAPLN2 HAPLN4 HAT1 HAX1 HBP1 HDAC7 HDAC8 HDAC9 HDHD3 HEATR1 HEATR3 HEATR5A HECW1 HEG1 HELQ HELT HEPACAM2 HEPHL1 HEY2 HFM1 HGH1 HGSNAT HHAT HHIP HHLA2 HIC1 HINFP HIP1R HIVEP1 HK3 HLCS HLF HM13 HMCN2 HMGCLL1 HMGCS2 HMGN3 HNF1B HNRNPA0 HOOK1 HOXA4 HOXD9 HPS6 HRG HRH2 HRH4 HS1BP3 HS3ST6 HS6ST3 HSF2 HSP90AA1 HSPA2 HSPA4 HSPB7 HSPB8 HTATIP2 HTR5A HTRA3 HTT HYAL1 HYDIN HYKK IBA57 IDO2 IFT172 IFT57 IGDCC3 IGF2R IGFALS IGFN1 IGHMBP2 IGSF21 IKZF2 IKZF4 IL12A IL12RB1 IL12RB2 IL15RA IL17B IL17C IL17D IL17RA IL18R1 IL1R2 IL1RAP IL20RA IL23R IL2RB IL2RG IL33R IL6R ILKAP IMPG1 ING2 INHBA INKA1 INPP5F INPP5J INSYN1 INSYN2A INTS1 INTS8 IPO9 IQCE IQCH IQGAP3 IQUB IRAK1BP1 IRAK4 IRF2BPL IRS4 IRX2 IRX4 ISL2 ISLR2 ISYNA1 ITGA2B ITGAE ITGAV ITGB4 ITGB8 ITGBL1 ITIH4 ITK ITM2C ITPKA ITPR3 ITPRID2 ITPRIPL2 ITSN2 IYD JAKMIP1 JCAD JHY KALRN KANK3 KANK4 KANSL1L KANSL2 KATNA1 KATNIP KBTBD11 KBTBD12 KCNB1 KCNC1 KCNE5 KCNH8 KCNK13 KCNMA1 KCNMB4 KCNQ4 KCNQ5 KCNT1 KCTD1 KCTD14 KDM2B KIAA0232 KIAA0319 KIAA0586 KIAA1614 KIAA1755 KIDINS220 KIF11 KIF12 KIF13A KIF14 KIF17 KIF18A KIF20B KIF2B KIF3C KIF7 KIF9 KIRREL3 KIT KL KLB KLF10 KLHDC10 KLHDC7A KLHDC8B KLHL17 KLHL18 KLHL3 KLHL30 KLHL33 KMT2A KMT2C KMT2E KMT5A KNOP1 KNSTRN KPNA7 KRTCAP3 KSR1 KTI12 L2HGDH L3MBTL3 LACTB2 LAMA1 LAMA2 LAMA3 LAMA4 LAMA5 LAMB1 LAMB2 LAMB3 LAMB4 LAMC3 LAMP1 LARP1B LARP4 LAS1L LATS1 LCA5L LCOR LCORL LCP1 LCT LDAF1 LDHD LEKR1 LEMD2 LEMD3 LEPR LETMD1 LGI2 LGR4 LGR5 LHPP LIG3 LIMA1 LIMCH1 LIMD1 LIME1 LLGL1 LMAN2 LMCD1 LMOD2 LMTK2 LMX1A LONP1 LONRF2 LPXN LRFN5 LRG1 LRGUK LRIF1 LRIG1 LRIG3 LRIT2 LRP1 LRP12 LRP2 LRP5 LRRC10 LRRC37B LRRC40 LRRC59 LRRC66 LRRC74B LRRCC1 LRRD1 LRRN4 LRWD1 LSM10 LSM11 LUZP1 LYSMD4 LYST LYZ LZTFL1 LZTR1 LZTS2 MAB21L4 MACC1 MACF1 MAD1L1 MADD MAIP1 MAML1 MAML2 MAMLD1 MAN1B1 MAN2C1 MAP10 MAP1S MAP2K1 MAP3K13 MAP3K19 MAP3K5 MAP3K6 MAP4 MAP7D1 MAPK8IP1 MAPKAPK2 MAPKBP1 MARF1 MASP1 MAST2 MASTL MAT2B MATN1 MATN3 MBD5 MBIP MBOAT1 MBOAT4 MBP MBTPS2 MCAM MCF2 MCF2L2 MCFD2 MCHR2 MCMBP MDFI MDH1 MDN1 MECOM MED12 MED14 MEF2B MEGF6 MEI1 MEI4 MEIKIN MEIOB MERTK MEST METTL13 METTL15 METTL26 MEX3A MFHAS1 MFRP MFSD6 MGA MGMT MIA2 MICAL2 MICALL1 MICU3 MIIP MIMS2 MINPP1 MIOS MIPOL1 MIS12 MISP MKI67 MLIP MLKL MLN MLXIPL MMP28 MMRN1 MMS22L MND1 MOGAT2 MOV10 MOV10L1 MPEG1 MPG MPHOSPH10 MPHOSPH9 MPLKIP MPP4 MPRIP MPZL1 MRAP2 MRC2 MRPL15 MRPL22 MRPL27 MRPL35 MRPL37 MRPL44 MRPL54 MRPS10 MRPS11 MRPS16 MRPS22 MRPS25 MRPS34 MRS2 MSH2 MSTN MTA3 MTCL1 MTCL3 MTERF2 MTIF2 MTMR11 MTMR14 MTMR4 MTNR1B MTR MTUS2 MUC6 MUTYH MXD3 MXRA7 MXRA8 MYBBP1A MYCBPAP MYEF2 MYH9 MYL4 MYLK2 MYO15A MYO15B MYO18A MYO19 MYO1A MYO1E MYO6 MYT1 MZB1 N4BP2L2 NAA16 NAA30 NAB2 NADSYN1 NAF1 NAGLU NAPEPLD NARS2 NAT10 NAV1 NAV2 NAV3 NAXE NBAS NBR1 NCAN NCAPD3 NCDN NCKAP5L NCKIPSD NCOR2 NDUFAB1 NDUFAF5 NDUFAF7 NDUFB1 NDUFB10 NDUFB5 NDUFB6 NDUFS7 NDUFS8 NDUFV3 NEB NECTIN1 NEFH NEIL1 NEIL3 NEK10 NEK11 NEK3 NEK4 NEK5 NEK8 NELFB NEMF NEMP1 NEMP2 NEO1 NEU3 NEU4 NEURL1 NEURL2 NEUROD1 NEUROD2 NEUROG2 NFAM1 NFKBIA NFXL1 NHERF2 NHERF4 NHLRC1 NHLRC4 NHS NHSL1 NHSL3 NID1 NID2 NIN NIPAL1 NIPAL4 NISCH NKX1-2 NKX6-3 NLK NLRC3 NLRC5 NMD3 NME6 NMI NMNAT3 NMRAL1 NMT1 NMUR1 NOA1 NOC2L NOC3L NOC4L NOCT NOD1 NOL4 NOL8 NOLC1 NOP14 NOS1 NOTCH1 NOTUM NOX5 NPDC1 NPFFR1 NPHP3 NPHP4 NPLOC4 NPM2 NPM3 NPTXR NR3C2 NR4A2 NR4A3 NRAP NRCAM NRDE2 NRG2 NRG3 NSD1 NSMF NSUN4 NT5E NTHL1 NTN3 NTN4 NTSR1 NUAK2 NUBP1 NUCB2 NUDT16L1 NUDT6 NUDT9 NUP107 NUP133 NUP205 NWD1 NXPH2 OARD1 OCRL ODAD4 ODF2 OFD1 OGFOD1 OGFOD3 OGFRL1 OGG1 OLA1 OLFML1 OLFML2B OLFML3 OPN3 OPRM1 ORC2 ORC3 OSBP2 OSBPL6 OSBPL8 OSGIN1 OSGIN2 OTOF OTOG OTOGL OTOP1 OTUD7B OTX2 OVCH1 OVCH2 OXR1 P2RY2 P2RY6 P3H2 P4HA3 PAG1 PALD1 PALM PALMD PAPLN PAQR9 PARD6A PARG PARL PARN PARP16 PARP4 PARP9 PARS2 PATZ1 PAX7 PAXBP1 PAXIP1 PAXX PBLD PBXIP1 PCARE PCBD1 PCDH12 PCDH15 PCDH19 PCGF2 PCNT PCNX1 PCNX2 PCSK9 PCYOX1L PDCD1 PDCD11 PDCD6 PDCD7 PDIA2 PDK4 PDLIM5 PDPR PERM1 PES1 PEX1 PEX26 PEX6 PEX7 PFKL PGAP6 PGGHG PGLYRP2 PGM2 PGM2L1 PGP PGR PHACTR1 PHACTR4 PHC2 PHF12 PHF13 PHF19 PHGDH PHLDB1 PHLPP1 PIANP PIAS1 PIEZO1 PIEZO2 PIGB PIGS PIGV PIK3C2B PIK3C2G PIK3R5 PIK3R6 PIP5K1C PIP5KL1 PIPOX PISD PKD1 PKD1L2 PKD2L2 PKN3 PKP2 PKP3 PLA2G6 PLBD1 PLCD4 PLCH2 PLCXD1 PLEC PLEKHA1 PLEKHA6 PLEKHG4 PLEKHG5 PLEKHH1 PLEKHM1 PLEKHS1 PLG PLIN1 PLOD1 PLPP5 PLTP PLVAP PLXDC1 PLXNA1 PLXNB1 PMEPA1 PML PMM1 PMM2 PMVK PNKD PNO1 PNP PNPLA8 PNPT1 POGLUT1 POLA1 POLG POLG2 POLL POLQ POLR2F POLR3D POPDC1 POT1 POU2AF3 POU3F1 POU3F4 PPARGC1B PPFIA4 PPFIBP2 PPID PPIP5K1 PPM1A PPM1J PPM1M PPP1CB PPP1R15B PPP1R26 PPP1R36 PPP1R3A PPP1R9A PPP2R3B PPP2R5D PPP4R1 PPP4R2 PPP6R2 PPP6R3 PPRC1 PRADC1 PRAG1 PRCP PRDM2 PRDM4 PRELP PRICKLE1 PRICKLE2 PRICKLE4 PRIM1 PRKACB PRKAG3 PRKDC PROB1 PROS1 PROSER1 PRR14L PRR18 PRR35 PRRC2C PRSS12 PRSS56 PRTG PSD2 PSEN2 PSMG3 PSRC1 PSTPIP1 PTCD1 PTCD3 PTCH2 PTCHD1 PTCRA PTER PTGDR PTGER2 PTGES2 PTGES3L PTGFR PTGFRN PTGR2 PTGS1 PTPN22 PTPN9 PTPRC PTPRJ PTPRN PTPRO PTPRS PTPRU PTRHD1 PTX4 PUS7 PUS7L PUSL1 PWP2 PWWP2A PWWP2B PXYLP1 PYCR1 PYCR3 PYGO1 PYURF QRFP QRICH2 QRSL1 QSOX2 R3HDM1 RAB11FIP1 RAB11FIP3 RAB11FIP5 RAB1A RAB36 RABEPK RACGAP1 RACK1 RAD51AP2 RAD51C RAD52 RAD54B RADIL RAI1 RAI2 RALBP1 RALGAPA2 RALGAPB RANBP9 RAP1GAP RAP1GAP2 RASAL1 RASAL2 RASAL3 RASL10B RASL12 RASSF7 RAVER2 RBBP7 RBFA RBM27 RBM43 RBM47 RBM48 RBM6 RC3H2 RCAN1 RCN1 RDH10 REEP2 RELL2 REPS1 RESF1 RET RETSAT REV3L REX1BD RFC1 RFC2 RFC4 RFX5 RFX6 RGMA RGS11 RGS3 RGS9 RGSL1 RHBDD2 RHBDF2 RHBG RHPN1 RIC8B RIF1 RILPL1 RIOX1 RIPOR1 RLF RMP64 RNASEH1 RNF135 RNF145 RNF146 RNF166 RNF169 RNF182 RNF207 RNF217 RNF220 RNF223 RNF34 RNF44 RNF6 RNF7 RNFT2 RNMT RNPEP ROBO1 ROBO4 ROS1 RPA2 RPAP2 RPL23 RPL3 RPL34 RPL38 RPL8 RPRD2 RPS10 RPS11 RPS19BP1 RPS26 RPS3 RPS6KA6 RPSA RRAGD RRBP1 RREB1 RRM1 RRP36 RRP7A RRP8 RRS1 RSAD1 RSKR RSPH1 RSPRY1 RSU1 RTEL1 RUFY1 RUFY3 RUFY4 RUNX1 RWDD3 RXFP2 RXRA RYR2 RYR3 S100A10 SAAL1 SACS SAMD4A SARDH SARM1 SASH3 SAXO5 SAXO6 SBK1 SBNO1 SCAF11 SCAI SCARB1 SCARF1 SCFD2 SCG3 SCML4 SCN4A SCRN3 SCRT2 SCUBE2 SCYL2 SDC3 SDCBP2 SDHD SDK1 SDR42E1 SEBOX SEC14L1 SEC14L5 SEC16A SEC23IP SECISBP2L SEL1L3 SELENOF SELP SEMA3D SEMA6B SEMA7A SENP6 SENP7 SEPHS1 SERAC1 SERGEF SERP1 SERPINE3 SERPINI1 SETD2 SETX SF3A1 SFXN1 SFXN2 SFXN3 SGCB SGK2 SGSM2 SH2D3C SH3RF3 SHC1 SHISA9 SHLD1 SHPK SHROOM3 SI SIDT2 SIK1 SIK2 SKA2 SKA3 SLC10A4 SLC11A1 SLC11A2 SLC12A3 SLC12A8 SLC13A1 SLC16A10 SLC16A2 SLC17A5 SLC22A3 SLC22A4 SLC23A3 SLC24A5 SLC25A16 SLC25A20 SLC25A21 SLC25A28 SLC25A32 SLC25A48 SLC26A3 SLC26A9 SLC29A3 SLC2A10 SLC30A4 SLC30A8 SLC33A1 SLC34A2 SLC35B2 SLC35B4 SLC35C1 SLC35D3 SLC35E4 SLC38A10 SLC38A2 SLC40A1 SLC44A2 SLC44A3 SLC45A1 SLC46A1 SLC47A1 SLC4A3 SLC51A SLC5A10 SLC5A11 SLC5A8 SLC5A9 SLC60A2 SLC68A1 SLC6A12 SLC6A14 SLC6A7 SLC75A1 SLC8A3 SLC8B1 SLC9A2 SLC9A5 SLIT1 SLITRK3 SLMAP SLX4 SMAGP SMARCA5 SMARCAL1 SMC6 SMCR8 SMG1 SMIM5 SMIM8 SMKR1 SMO SMPD1 SMPD2 SMPDL3B SMURF1 SMYD2 SMYD5 SNED1 SNIP1 SNRNP25 SNRNP40 SNRPC SNTA1 SNX12 SNX19 SNX25 SNX33 SNX8 SOBP SON SORCS1 SORL1 SORT1 SOWAHB SOX18 SOX21 SOX30 SPAG1 SPAG16 SPAG17 SPAG5 SPAM1 SPATA20 SPATA2L SPATA46 SPICE1 SPINT1 SPIRE1 SPIRE2 SPNS3 SPOCK2 SPP1 SPPL2B SPRTN SPRY2 SPTBN1 SPTBN5 SRCIN1 SRD5A2 SREBF1 SRGAP1 SRRM4 SSB SSC4D SSNA1 SSTR4 SSUH2 ST14 ST3GAL2 ST3GAL6 ST6GAL2 ST6GALNAC1 ST6GALNAC2 ST6GALNAC5 ST6GALNAC6 STAB1 STAG2 STAM2 STAR STARD10 STARD13 STARD5 STARD9 STBD1 STIM1 STING1 STK16 STK25 STOX1 STRA6 STRA8 STRADA STRIP2 STS STX12 SUGP1 SUMF1 SUN1 SUOX SURF6 SUSD3 SV2A SWI5 SYAP1 SYNE1 SYNJ1 SYNJ2 SYNM SYNPO2L SYPL2 SYT12 SYT16 SYT17 SYT8 SYT9 SYTL1 SYTL2 SYTL5 SZRD1 SZT2 TAAR2 TAB2 TACC1 TACC2 TACR3 TADA2A TAF4B TAP1 TAP2 TASOR TASOR2 TBC1D10A TBC1D12 TBC1D13 TBC1D14 TBC1D20 TBC1D22B TBC1D24 TBC1D8 TBC1D9 TBCC TBCD TBL3 TBR1 TBX10 TBX2 TBXA2R TCAP TCERG1L TCF15 TCF20 TCF7L1 TCTN3 TDRD5 TEAD3 TECR TEKT4 TENM1 TERT TET1 TEX10 TEX11 TEX14 TFAP2A TG TGM2 THBD THG1L THRB THSD1 THSD7A THSD7B THUMPD2 TIAM2 TICRR TIMP3 TINAG TJAP1 TJP3 TKFC TLE5 TLR4 TLR7 TM2D3 TM4SF19 TMBIM1 TMC3 TMC6 TMC7 TMCC2 TMEM106C TMEM120B TMEM128 TMEM131 TMEM131L TMEM132E TMEM140 TMEM144 TMEM14A TMEM158 TMEM164 TMEM165 TMEM183A TMEM184A TMEM200B TMEM205 TMEM213 TMEM214 TMEM222 TMEM244 TMEM245 TMEM259 TMEM260 TMEM35B TMEM40 TMEM62 TMEM67 TMEM72 TMEM94 TMPRSS3 TMPRSS9 TMX3 TNFRSF13B TNFRSF13C TNFRSF19 TNFRSF25 TNIK TNIP3 TNK2 TNS1 TNXB TOPBP1 TP53BP1 TP53RK TPBGL TPRG1L TPRKB TPRN TPX2 TRADD TRAF1 TRAPPC10 TRAPPC8 TRIL TRIM2 TRIM45 TRIM47 TRIM55 TRIM65 TRIM66 TRIM9 TRIP11 TRIP4 TRMT2B TRMT44 TRMT9B TRPM1 TRPM2 TRUB1 TSC22D1 TSC22D2 TSNARE1 TSPAN10 TSPEAR TTBK1 TTC14 TTC17 TTC21B TTC24 TTC4 TTC7A TTC9 TTF2 TTI1 TTK TTLL11 TTLL12 TTLL5 TTLL9 TTN TTYH2 TTYH3 TXLNB TXLNG TXNDC16 TXNDC5 TXNRD3 TYSND1 TYW2 UACA UBALD1 UBASH3B UBE2K UBE2O UBE2Z UBR1 UBXN6 UIMC1 ULK3 ULK4 UMODL1 UNC13C UNC13D UNC45A UNC5A UNK UNKL UPF2 UPK1B UPK3B UPK3BL1 URB2 URM1 USF3 USH1G USP13 USP19 USP2 USP24 USP28 USP35 USP4 USP44 USP47 USP48 USP54 USP6NL USPL1 UST UTP18 UTP20 UTP3 UTRN UVSSA VAT1 VAV1 VAV2 VCPKMT VEPH1 VEZF1 VGLL1 VMP1 VPS13B VPS13C VPS13D VPS51 VPS9D1 VSIG10L2 VSTM2L VTI1B VWA3B VWA5B1 VWA5B2 VWA8 VWC2 VWCE VWDE VWF WASF2 WASHC1 WASHC5 WBP2 WDCP WDFY2 WDFY4 WDR19 WDR4 WDR55 WDR73 WDR75 WDR76 WDR81 WDR90 WDR91 WFIKKN1 WFS1 WHAMM WHRN WNK1 WNK2 WNK4 WNT11 WNT2B WNT6 WNT8A WSB2 WTAP WWC1 WWC2 XK XKR5 XPNPEP2 XRCC2 XRRA1 XYLT1 YARS1 YARS2 YIPF5 YOD1 YWHAQ ZAR1 ZAR1L ZBED1 ZBTB11 ZBTB17 ZBTB47 ZC2HC1C ZC3H6 ZC3HC1 ZCCHC17 ZCCHC2 ZCCHC4 ZDHHC12 ZDHHC14 ZDHHC5 ZFAND2B ZFAT ZFPM1 ZFYVE19 ZGRF1 ZMYND12 ZNF106 ZNF148 ZNF236 ZNF276 ZNF281 ZNF318 ZNF319 ZNF341 ZNF365 ZNF384 ZNF385C ZNF385D ZNF414 ZNF469 ZNF512B ZNF518A ZNF521 ZNF638 ZNF648 ZNF750 ZNFX1 ZNRF1 ZNRF2 ZP2 ZP4 ZPBP2 ZRANB3
